Gene lists read by software from the paper's tables and supplementary files (Rummagene). Names were converted to human gene symbols, whatever the organism studied; row order is not kept.

Genes (271): ACTR2 ADA ADAM10 ADAM12 ADAM15 ADAM17 ADAM28 ADAM9 ADM ADO AFDN AGRN AGTRAP ALCAM ANG ANGPTL1 ANGPTL4 ANXA2 APOE APP ARF1 ARF6 ARPC5 ASIP B2M BAG6 BMP1 BMP8A BMP8B BSG BST1 BST2 BTLA BTN1A1 C1QA C1QB CADM1 CALM1 CALM2 CALM3 CALR CCL2 CCL25 CCL28 CCL3 CCL4 CCL5 CCL7 CCL8 CD14 CD1D CD200 CD200R1 CD209 CD22 CD24 CD274 CD28 CD38 CD40LG CD47 CD48 CD52 CD55 CD58 CD59 CD70 CD72 CD80 CD86 CD96 CD99 CDH1 CFH CIRBP CKLF CLEC11A CLEC2D CLEC4G COL19A1 COL24A1 COL26A1 COL4A3 COL4A4 COL9A2 COL9A3 COPA CRTAM CSF1 CXCL10 CXCL11 CXCL12 CXCL13 CXCL16 CXCL2 CXCL8 CXCL9 DEFB1 EFNA4 EFNB1 ENHO ENTPD1 F11R F13A1 F8 FABP5 FADD FAM3C FARP2 FASLG FCER2 FLT3LG FN1 GAS6 GDF15 GNAI2 GNAS GPI GRN GSTO1 GSTP1 GZMA GZMB HBEGF HLA-A HLA-B HLA-C HLA-DMA HLA-DMB HLA-DOB HLA-DPA1 HLA-DPB1 HLA-DQA1 HLA-DQA2 HLA-DQB1 HLA-DQB2 HLA-DRA HLA-DRB1 HLA-DRB5 HLA-E HLA-F HLA-G HMGB1 HRAS HSP90B1 HSPA1A HSPA4 HSPA8 HSPG2 ICAM1 ICAM2 ICAM3 ICOSLG IFNG IFNL1 IGF1 IL10 IL15 IL15RA IL16 IL18 IL1B IL6 IL7 INHBA IRAK4 ITGB2 ITGB3BP LAMA5 LCK LGALS1 LGALS3 LGALS3BP LGALS9 LILRB4 LIN7C LIPH LMAN1 LRPAP1 LTA LTB LTBP3 LY86 LYZ MAML2 MDK MELTF MFGE8 MFNG MICA MICB MIF MMP9 MRC1 MTMR4 MYL9 NAMPT NECTIN1 NECTIN2 NECTIN3 NRG1 NUCB2 PAM PDCD1LG2 PDGFB PIGF PKM PLAU POMC PROC PSAP PSEN1 PTDSS1 PTGS2 PTPN11 PTPN6 QDPR RETN RPS19 RTN4 S100A4 S100A8 S100A9 SCT SDC2 SECTM1 SELPLG SEMA4A SEMA4D SEMA7A SERTAD1 SIRPA SIRPB2 SIRPG SNCA SOCS2 SPN SPON2 SPP1 SPTAN1 ST6GAL1 TG TGFB1 TGM2 TGS1 THBS1 TIMP1 TIMP2 TLN1 TNF TNFSF10 TNFSF11 TNFSF12 TNFSF13 TNFSF13B TNFSF14 TNFSF8 TNFSF9 TOR2A TXLNA VASP VCAM1 VCAN VEGFA VEGFB VIM WNT10A WNT5A WNT5B YBX1 ZG16B
Column: Table6.xlsx-liana_supplemental_all_directio-ligand_complex

Genes (298): ABCA1 ACTR2 ACVRL1 ADCY7 ADCY9 ADGRE2 ADGRE5 ADGRG5 ADORA2A ADORA2B ADORA3 ADRB2 ADRB3 AGER ALOX5 AMFR APLP2 AR ASGR1 ATP5F1B ATRN AXL BMPR1A BMPR2 C1QBP C5AR1 CADM1 CALCRL CANX CAP1 CAV1 CCR1 CCR10 CCR2 CCR3 CCR4 CCR5 CCR6 CCRL2 CD163 CD180 CD1A CD1B CD1C CD2 CD200 CD200R1 CD22 CD226 CD244 CD247 CD27 CD28 CD300LF CD33 CD36 CD3D CD3G CD4 CD40 CD44 CD47 CD5 CD53 CD6 CD63 CD68 CD69 CD7 CD70 CD72 CD74 CD79A CD80 CD81 CD82 CD86 CD8A CD8B CD9 CD93 CD96 CD99L2 CEACAM1 CLEC12A CLEC2D CNR2 CNTNAP1 COLEC12 CR1 CRTAM CTLA4 CXCR2 CXCR3 CXCR4 CXCR5 CXCR6 DCC DPP4 DYSF ENG EPHA2 EPHA4 EPHB2 EPHB6 EPOR ERAP1 ESR1 F2R FAS FCGR2A FCRL1 FCRL4 FFAR2 FLT1 FLT3 FPR1 FPR2 GPNMB GPR19 GPR25 GPR84 HAVCR2 HLA-DPA1 HLA-DPB1 HMMR ICOS IFNAR1 IFNLR1 IGF1R IGF2R IL18BP IL2RA IL2RG IL6R INSR ITGA2 ITGA4 ITGA5 ITGA6 ITGA9 ITGAL ITGAM ITGAV ITGB1 ITGB2 ITGB5 JMJD6 KCNA3 KCNJ15 KCNN4 KCNQ1 KCNQ5 KIR2DL4 KLRB1 KLRC1 KLRC2 KLRD1 KLRG1 KLRK1 LAG3 LAIR1 LAMP1 LDLR LILRA1 LILRA4 LILRB1 LILRB2 LILRB3 LPAR2 LPP LRP1 LRP10 LRP8 LSR LTBR MCFD2 MERTK MGRN1 MRC2 MUC1 MYLK NCR3 NCSTN NECTIN1 NEGR1 NETO2 NOTCH1 NOTCH2 NOTCH4 NRP1 NRP2 NT5E NUCLEOLIN OPRM1 P2RY12 P2RY6 PDCD1 PDCD2 PDE1B PDE1C PECAM1 PILRA PILRB PLAUR PLD1 PLD2 PLXNA1 PLXNA4 PLXNB2 PLXNC1 PLXND1 PTGDR PTGER2 PTGER4 PTPRA PTPRC PTPRJ PTPRK PTPRM PTPRS PVR RACK1 RAMP1 RECK RHBDF2 RIPK1 RPSA RXRA RYK RYR1 S1PR1 S1PR2 S1PR4 SCARB1 SCARF1 SDC1 SDC2 SDC4 SELL SIGIRR SIGLEC1 SIGLEC10 SIGLEC5 SIRPA SIRPG SLC16A1 SLC16A7 SLC1A5 SMAD3 SMAP1 SORL1 SORT1 SPN STAB1 STX3 STX4 TFRC TGFBR1 TGFBR2 TGFBR3 THBD TIGIT TLR1 TLR2 TLR4 TLR6 TLR7 TLR9 TMIGD3 TNFRSF10A TNFRSF10B TNFRSF10C TNFRSF10D TNFRSF11A TNFRSF12A TNFRSF13B TNFRSF13C TNFRSF14 TNFRSF17 TNFRSF1A TNFRSF1B TNFRSF21 TNFRSF25 TNFRSF8 TNFRSF9 TRADD TRAF2 TRAF3 TREM1 TREM2 TRPM2 TSHR TSPAN14 TSPAN15 TSPAN17 TSPAN5 VSIR
Column: Table6.xlsx-liana_supplemental_all_directio-receptor_complex

Paper: PMC13687327
